Paper: PMC8904202
Gene lists read by software from the paper's tables and supplementary files (Rummagene). Names were converted to human gene symbols, whatever the organism studied; row order is not kept.

Column: Table1.DOCX-0-Gene
Caption: Click here for additional data file
Genes (7): YWHAZ, SOX9, COL2A1, ACAN, B2M, COL10A1, COL1A2
